Paper: PMC4551405
Gene lists read by software from the paper's tables and supplementary files (Rummagene). Names were converted to human gene symbols, whatever the organism studied; row order is not kept.

Column: v1.xml-Table_1-Genes
Genes (10): NEFL NEFM ENO2 ANGPT2 PECAM1 NTRK1 CDH5 ANGPT1 GAPDH VEGFA
